Gene lists read by software from the paper's tables and supplementary files (Rummagene). Names were converted to human gene symbols, whatever the organism studied; row order is not kept.

Genes (13): TNF APP IL2 ERBB2 CASP3 PTGS2 CTSB MCC BCL2 ESR1 MAPK3 PPARG MMP9
Column: fnut-12-1733469.nxml-Table_1-Algorithm

Genes (5): BCL2 ESR1 PPARG TNF MAPK3
Column: fnut-12-1733469.nxml-Table_4-Name

Paper: PMC12828987
